Paper: PMC11540889
Gene lists read by software from the paper's tables and supplementary files (Rummagene). Names were converted to human gene symbols, whatever the organism studied; row order is not kept.

Column: APS2024-2671547.nxml-Table_1-Cell_line
Genes (7): APC EGFR FBXW7 NDP PIK3CA SMAD4 TP53
